Paper: PMC12460316
Gene lists read by software from the paper's tables and supplementary files (Rummagene). Names were converted to human gene symbols, whatever the organism studied; row order is not kept.

Column: Table1.xlsx-Sheet1-Unnamed_1
Genes (1066): AADAT, AARS2, AASS, ABAT, ABCA9, ABCB10, ABCB6, ABCB7, ABCB8, ABCD1, ABCD2, ABCD3, ABHD10, ABHD11, ACAA2, ACACA, ACACB, ACAD10, ACAD11, ACAD8, ACAD9, ACADL, ACADM, ACADS, ACADSB, ACADVL, ACAT1, ACLY, ACO2, ACOD1, ACOT11, ACOT13, ACOT2, ACOT7, ACOT9, ACP6, ACSF2, ACSF3, ACSL1, ACSL6, ACSM1, ACSM3, ACSM4, ACSM5, ACSS1, ACSS3, ADCK1, ADCK2, ADCK5, ADCY10, ADHFE1, AFG1L, AFG3L2, AGK, AGMAT, AGPAT4, AGPAT5, AGXT, AGXT2, AHCYL1, AIFM1, AIFM2, AIFM3, AK2, AK3, AK4, AKAP1, AKAP10, AKR1B10, ALAS1, ALAS2, ALDH18A1, ALDH1B1, ALDH1L1, ALDH1L2, ALDH2, ALDH3A2, ALDH4A1, ALDH5A1, ALDH6A1, ALDH7A1, ALDH9A1, ALKBH1, ALKBH7, AMACR, AMT, ANGEL2, ANTKMT, APEX1, APOO, APOOL, ARF5, ARG2, ARL2, ARMC10, ARMCX1, ARMCX2, ARMCX3, ARMCX6, ASPNAT, ATAD1, ATAD3A, ATP23, ATP5PB, ATPAF1, ATPAF2, ATPSCKMT, AUH, AURKAIP1, BAD, BAK1, BAX, BBC3, BCAT2, BCKDHA, BCKDHB, BCKDK, BCL2, BCL2L1, BCL2L10, BCL2L11, BCL2L13, BCL2L2, BCO2, BCS1L, BDH1, BID, BIK, BLOC1S1, BNIP3, BNIP3L, BOK, BOLA1, BOLA3, BPHL, C1QBP, CARS2, CASP3, CASP8, CASP9, CAT, CBR3, CBR4, CCDC127, CCDC51, CCDC90B, CDK5RAP1, CEBPZOS, CEP89, CHCHD1, CHCHD10, CHCHD2, CHCHD3, CHCHD4, CHCHD5, CHCHD6, CHCHD7, CHDH, CHPT1, CISD1, CISD3, CKMT2, CLPB, CLPP, CLPX, CLYBL, CMC1, CMC2, CMPK2, COA3, COA4, COA5, COA6, COA7, COA8, COASY, COMT, COMTD1, COQ10A, COQ10B, COQ2, COQ3, COQ4, COQ5, COQ6, COQ7, COQ8A, COQ8B, COQ9, COX10, COX11, COX14, COX15, COX16, COX17, COX18, COX19, COX20, COX4I1, COX4I2, COX5A, COX5B, COX6A1, COX6A2, COX6B1, COX6B2, COX6C, COX7A1, COX7A2, COX7A2L, COX7B, COX7C, COX8A, COX8C, COXFA4, CPOX, CPS1, CPT1A, CPT1B, CPT1C, CPT2, CRAT, CRLS1, CROT, CRY1, CRYZ, CS, CYB5B, CYB5R3, CYC1, CYCS, CYP11A1, CYP11B1, CYP11B2, CYP24A1, CYP27A1, CYP27B1, D2HGDH, DAP3, DARS2, DBI, DBT, DCAKD, DCXR, DDX28, DECR1, DELE1, DGLUCY, DGUOK, DHODH, DHRS1, DHRS2, DHRS4, DHRS7B, DHTKD1, DHX30, DIABLO, DLAT, DLD, DLST, DMAC1, DMAC2, DMAC2L, DMGDH, DMPK, DNA2, DNAJA3, DNAJC11, DNAJC15, DNAJC19, DNAJC28, DNAJC30, DNAJC4, DNLZ, DNM1L, DUS2, DUT, EARS2, ECH1, ECHDC1, ECHDC2, ECHDC3, ECHS1, ECI1, ECI2, ECSIT, EFHD1, EHHADH, ELAC2, EMC2, ENDOG, EPHX2, ERAL1, ERI3, ETFA, ETFB, ETFBKMT, ETFDH, ETFRF1, ETHE1, EXD2, EXOG, FABP1, FAHD1, FAHD2A, FAM162A, FAM185A, FARS2, FASN, FASTK, FASTKD1, FASTKD2, FASTKD3, FASTKD4, FASTKD5, FBXL4, FDPS, FDX1, FDX2, FDXR, FECH, FHIT, FIS1, FKBP10, FKBP8, FLAD1, FMC1, FOXRED1, FPGS, FTH1, FTMT, FUNDC1, FUNDC2, FXN, GADD45GIP1, GATB, GATC, GATD3, GATM, GCAT, GCDH, GCSH, GDAP1, GFER, GFM1, GFM2, GHITM, GLDC, GLOD4, GLRX2, GLRX5, GLS, GLS2, GLUD1, GLYAT, GLYCTK, GOLPH3, GOT2, GPAM, GPAT2, GPD2, GPT2, GPX1, GPX4, GRHPR, GRPEL1, GRPEL2, GRSF1, GSR, GSTK1, GSTZ1, GTPBP10, GTPBP3, GTPBP6, GUF1, GUK1, HADH, HADHA, HADHB, HAGH, HAO2, HARS2, HCCS, HDHD3, HDHD5, HEBP1, HEMK1, HIBADH, HIBCH, HIGD1A, HIGD2A, HINT1, HINT2, HINT3, HMGCL, HMGCS2, HOGA1, HPDL, HSCB, HSD17B10, HSD17B4, HSDL1, HSDL2, HSPA9, HSPD1, HSPE1, HTATIP2, HTD2, HTRA2, IARS2, IBA57, IDE, IDH2, IDH3A, IDH3B, IDH3G, IDI1, IFI27, IMMP1L, IMMP2L, IMMT, ISCA1, ISCA2, ISCU, IVD, KGD4, KMO, KYAT3, L2HGDH, LACTB, LACTB2, LAP3, LARS2, LDHAL6B, LDHB, LDHD, LETM1, LETM2, LETMD1, LIAS, LIG3, LIPT1, LIPT2, LONP1, LRPPRC, LYPLA1, LYPLAL1, LYRM1, LYRM2, LYRM4, LYRM7, LYRM9, MACROD1, MAIP1, MALSU1, MAOA, MAOB, MARCHF5, MARS2, MAVS, MCAT, MCCC1, MCCC2, MCEE, MCL1, MCRIP2, MCU, MCUB, MCUR1, MDH2, ME2, ME3, MECR, METAP1D, METTL15, METTL17, METTL4, METTL5, METTL8, MFF, MFN1, MFN2, MGARP, MGME1, MGST1, MGST3, MICOS10, MICOS13, MICU1, MICU2, MICU3, MIEF1, MIEF2, MIGA1, MIGA2, MIMS1, MIMS2, MIPEP, MLYCD, MMAA, MMAB, MMADHC, MMUT, MOCS1, MPC1, MPC2, MPST, MPV17, MPV17L, MPV17L2, MRM1, MRM2, MRM3, MRPL1, MRPL10, MRPL11, MRPL12, MRPL13, MRPL14, MRPL15, MRPL16, MRPL17, MRPL18, MRPL19, MRPL2, MRPL20, MRPL21, MRPL22, MRPL23, MRPL24, MRPL27, MRPL28, MRPL3, MRPL30, MRPL32, MRPL33, MRPL34, MRPL35, MRPL36, MRPL37, MRPL38, MRPL39, MRPL4, MRPL40, MRPL41, MRPL42, MRPL43, MRPL44, MRPL45, MRPL46, MRPL47, MRPL48, MRPL49, MRPL50, MRPL51, MRPL52, MRPL53, MRPL54, MRPL55, MRPL57, MRPL58, MRPL9, MRPS10, MRPS11, MRPS12, MRPS14, MRPS15, MRPS16, MRPS17, MRPS18A, MRPS18B, MRPS18C, MRPS2, MRPS21, MRPS22, MRPS23, MRPS24, MRPS25, MRPS26, MRPS27, MRPS28, MRPS30, MRPS31, MRPS33, MRPS34, MRPS35, MRPS5, MRPS6, MRPS7, MRPS9, MRRF, MRS2, MSRA, MSRB2, MSRB3, MTARC1, MTARC2, MTCH1, MTCH2, MTERF2, MTERF3, MTERF4, MTFMT, MTFP1, MTFR1, MTFR1L, MTFR2, MTG1, MTG2, MTHFD1L, MTHFD2, MTHFD2L, MTHFS, MTIF2, MTIF3, MTO1, MTPAP, MTRES1, MTRF1, MTRF1L, MTX1, MTX2, MTX3, MUL1, MUTYH, MYG1, MYO19, NADK2, NAGS, NARS2, NAXD, NAXE, NBR1, NDUFA1, NDUFA10, NDUFA11, NDUFA12, NDUFA13, NDUFA2, NDUFA3, NDUFA5, NDUFA6, NDUFA7, NDUFA8, NDUFA9, NDUFAB1, NDUFAF1, NDUFAF2, NDUFAF3, NDUFAF4, NDUFAF5, NDUFAF6, NDUFAF7, NDUFAF8, NDUFB1, NDUFB10, NDUFB11, NDUFB2, NDUFB3, NDUFB4, NDUFB5, NDUFB6, NDUFB7, NDUFB8, NDUFB9, NDUFC1, NDUFC2, NDUFS1, NDUFS2, NDUFS3, NDUFS4, NDUFS5, NDUFS6, NDUFS7, NDUFS8, NDUFV1, NDUFV2, NDUFV3, NEU4, NFS1, NFU1, NGRN, NIF3L1, NIPSNAP1, NIPSNAP2, NIPSNAP3A, NIPSNAP3B, NIT1, NIT2, NLN, NLRX1, NME3, NME4, NME6, NMNAT3, NNT, NOA1, NOCT, NSUN2, NSUN3, NSUN4, NT5DC2, NT5DC3, NT5M, NTHL1, NUBPL, NUCB2, NUDT13, NUDT19, NUDT2, NUDT5, NUDT6, NUDT8, NUDT9, OAT, OCIAD1, OCIAD2, OGDH, OGDHL, OGG1, OMA1, OPA1, OPA3, OSBPL1A, OSGEPL1, OTC, OXA1L, OXCT1, OXLD1, OXNAD1, OXR1, OXSM, PABPC5, PAICS, PAM16, PANK2, PARK7, PARL, PARS2, PCBD2, PCCA, PCCB, PCK2, PDE12, PDE2A, PDF, PDHA1, PDHA2, PDHB, PDHX, PDK1, PDK2, PDK3, PDK4, PDP1, PDP2, PDPR, PDSS1, PDSS2, PET100, PET117, PEX11B, PGAM5, PGS1, PHB1, PHB2, PHYH, PICK1, PIF1, PIGBOS1, PINK1, PISD, PITRM1, PLD6, PLGRKT, PLPBP, PLSCR3, PMAIP1, PMPCA, PMPCB, PNKD, PNPLA8, PNPO, PNPT1, POLB, POLDIP2, POLG, POLG2, POLQ, POLRMT, PPA2, PPIF, PPM1K, PPOX, PPTC7, PPWD1, PRDX2, PRDX3, PRDX4, PRDX5, PRDX6, PRELID1, PRELID2, PRELID3A, PRELID3B, PREPL, PRIMPOL, PRKACA, PRKN, PRODH, PRODH2, PRORP, PRSS35, PRXL2A, PSMA6, PTCD1, PTCD2, PTCD3, PTGES2, PTGR3, PTPMT1, PTRH1, PTRH2, PUS1, PUSL1, PXMP2, PXMP4, PYCR1, PYCR2, PYURF, QDPR, QRSL1, QTRT1, RAB24, RAB5IF, RARS2, RBFA, RCC1L, RDH13, RDH14, RECQL4, REXO2, RFK, RHOT1, RHOT2, RIDA, RMDN1, RMDN3, RMND1, RNASEH1, ROMO1, RPIA, RPL34, RPUSD3, RPUSD4, RSAD1, RTN4IP1, SAMM50, SARDH, SARS2, SCO1, SCO2, SCP2, SDHA, SDHAF1, SDHAF2, SDHAF3, SDHAF4, SDHB, SDHC, SDHD, SDR39U1, SDSL, SELENOO, SEPTIN4, SERAC1, SFXN1, SFXN2, SFXN3, SFXN4, SFXN5, SHMT2, SIRT3, SIRT4, SIRT5, SLC25A1, SLC25A10, SLC25A11, SLC25A12, SLC25A13, SLC25A14, SLC25A15, SLC25A16, SLC25A18, SLC25A19, SLC25A2, SLC25A20, SLC25A21, SLC25A22, SLC25A23, SLC25A24, SLC25A25, SLC25A26, SLC25A27, SLC25A28, SLC25A29, SLC25A3, SLC25A30, SLC25A31, SLC25A32, SLC25A33, SLC25A34, SLC25A35, SLC25A36, SLC25A37, SLC25A38, SLC25A39, SLC25A4, SLC25A40, SLC25A41, SLC25A42, SLC25A43, SLC25A44, SLC25A45, SLC25A46, SLC25A47, SLC25A48, SLC25A5, SLC25A51, SLC25A53, SLC30A9, SLC8B1, SLIRP, SMDT1, SMIM20, SMIM26, SMIM8, SNAP29, SND1, SOD1, SOD2, SPATA19, SPATA20, SPG7, SPHK2, SPHKAP, SPIRE1, SPR, SPRYD4, SPTLC2, SQOR, SSBP1, STAR, STARD7, STOM, STOML2, STX17, STYXL1, SUCLA2, SUCLG1, SUCLG2, SUGCT, SUOX, SUPV3L1, SURF1, SYNJ2BP, TACO1, TAMM41, TARS2, TCAIM, TDRKH, TEFM, TFAM, TFB1M, TFB2M, THEM4, THEM5, THG1L, THNSL1, TIMCC, TIMM10, TIMM10B, TIMM13, TIMM17A, TIMM17B, TIMM21, TIMM22, TIMM23, TIMM29, TIMM44, TIMM50, TIMM8B, TIMM9, TIMMDC1, TK2, TMEM11, TMEM126A, TMEM126B, TMEM143, TMEM14C, TMEM177, TMEM186, TMEM205, TMEM65, TMEM70, TMLHE, TOMM20, TOMM20L, TOMM22, TOMM34, TOMM40, TOMM40L, TOMM5, TOMM6, TOMM7, TOP1MT, TOP3A, TRAP1, TRIAP1, TRIT1, TRMT1, TRMT10C, TRMT11, TRMT2B, TRMT5, TRMU, TRNT1, TRUB2, TSFM, TSPO, TST, TSTD1, TTC19, TUFM, TWNK, TXN2, TXNRD1, TXNRD2, UCP1, UCP2, UCP3, UNG, UQCC1, UQCC2, UQCC3, UQCR10, UQCR11, UQCRB, UQCRC1, UQCRC2, UQCRFS1, UQCRH, UQCRQ, USP30, VARS2, VDAC1, VDAC2, VDAC3, VPS13D, VWA8, WARS2, XPNPEP3, YARS2, YBEY, YME1L1, YRDC
